Source: Rummagene, which extracts columns of genes from supplementary tables. Genes are given as human symbols even where the study used another organism, and not in the table's order.

Genes (5): F5, F7, F10, F2, F11
Column: 13052_2024_Article_1806.nxml-Table_3-Gene

Paper: PMC11702018
